Paper: PMC8740714
Source: Rummagene, which extracts columns of genes from supplementary tables. Genes are given as human symbols even where the study used another organism, and not in the table's order.

Column: pnas.2116853118.sd04.xlsx-Dataset_S4-Dataset_S4_-_Heatmap_of_the_CoV2_signature_among_all_CD14_samples_Fig_2I_-_FoldChange_vs_the_average_of_the_respective_mocks
Genes (628): HUWE1, ELL2, GZMB, CD8A, TRAF1, C5AR1, BCL2A1, HLA-DRA, CLEC10A, TIMP1, FMNL2, ZNF654, BAALC, RGS14, SIGLEC1, LSS, HRH2, PARVG, FCAMR, IL16, CREM, XRN1, CD300LF, OLR1, PPP1R15B, PIK3AP1, TXN, SERPINB7, MPP1, IL1R1, DUSP4, DOK2, GAS2L3, PHF11, ADAM28, SLC39A11, SEMA6B, ITPKB, ATP10A, OAS1, IRF7, STAT3, GAPT, ANO6, CMKLR1, AK2, STOM, P3H2, ARHGAP26, CD38, C1QTNF1, ZBTB32, GAB2, HERC5, LIMK2, PSTPIP2, CYRIA, TMEM176B, SLFN5, PLSCR1, ADRB2, EBF4, ERO1B, AKR1E2, IL7R, RNASE6, TMEM50A, PID1, EVI2A, VAC14, RTP4, PNRC1, C3AR1, NAGA, MITF, CYB561A3, CPM, PAPSS1, TMEM138, NMRK1, JAML, SLC38A6, ITGB8, SVIL, PLD3, ANKLE2, ACOD1, PPA1, SCPEP1, RAB29, SH3TC1, ADA, DUSP5, CYP27A1, PRF1, MAOA, SLAMF1, CLEC4E, ISG20, ANXA6, IL27, CALHM2, GSN, HPCAL1, RNF144B, MVB12B, HLA-DOA, ALDH1A1, CCL4, APCDD1, FUCA1, ST3GAL6, BCL6, RSAD2, PAPSS2, CMPK2, ACOT4, NKX3-1, CD300H, HSH2D, NT5C3A, DPYD, WDFY1, EIF2AK2, FFAR2, ARHGAP22, STAT4, SEMA4B, LYZ, ITGAX, ELK1, TMEM44, PLA2G7, CD14, DRAP1, CD274, CSTA, HILPDA, MILR1, PTX3, RIPK1, PTGIR, IL1B, TRIM5, IFIH1, FBP1, DAP, SLC11A2, FAM20C, LST1, PPT1, INPP4A, SH3PXD2B, IFIT1, SOD2, PML, PXK, FCER2, ADAR, PPM1K, ATL3, MCEMP1, ARHGAP18, TCF7L2, CD300E, BATF2, TNFAIP6, GSAP, SLC16A10, STAB1, NAMPT, SLAMF8, HLA-DMA, STEAP1B, IL13RA1, IFI6, BLVRB, VAV3, HLA-DPA1, MCOLN2, BCAT1, MCOLN1, KCNAB2, NOCT, CCL20, RBL2, PAK1, CYBB, FPR2, EVI2B, PAG1, ELMO2, CD48, SPATA13, FCGRT, IFITM3, EHD1, MASTL, CREG1, PLBD1, BHLHE40, PI4K2B, PDLIM7, DCP1A, EOGT, G6PD, AIF1, PLAC8, IFFO1, DTX3L, PLD1, SP110, FXYD6, GCH1, RAB7B, CSRNP1, FAM20A, CLEC5A, MBNL2, NOD1, LMNA, MX2, ZNF385A, HLX, SEMA4A, PARP12, OGFRL1, SNX29, LRP1, NPL, ANKRD22, ADGRE2, CNPY3, CMIP, LY75, CCND2, BATF, HLA-DQB1, IFI44L, CLEC4D, ARRDC2, SNX9, SOCS1, TMEM176A, ZFP36, MOV10, ID2, CTSD, LAMP3, SYTL3, BIRC3, ENPP4, MFHAS1, RNF19B, TP53BP2, STEAP3, HBEGF, TRIM14, NIPA1, KCTD12, FERMT2, BASP1, CCL24, OPTN, CD200, TTYH3, SRRD, P2RY6, METRNL, TM6SF1, SSTR2, SLC7A5, CASP5, SP100, HAS1, EPSTI1, CHST2, CD79B, IL2RA, PLAU, HELZ2, ELOVL7, IL10, MRC1, NAV1, FIGNL1, ZHX2, FSD1L, SPATS2L, CD163, AHRR, CHI3L2, SPG21, DNAAF1, LY6E, STAT2, MEFV, C1orf21, KCNE3, TSPAN33, EHD3, PIM3, CD52, GJB2, B4GALT5, MAP3K8, LGALS3BP, RTN1, IFIT2, ADM, RIN2, PGAP1, SPSB1, GPR137B, NABP1, TDRD7, PNPLA8, HVCN1, ARHGDIB, CCL19, ERO1A, ALOX5, TGFA, EEPD1, ABI3, PGS1, PANX1, SLC25A16, ATP13A3, HLA-DMB, ANKRD44, GSK3A, HSPA1A, PARP9, SLC25A37, ARNT2, CCL5, USP12, MAPKAPK2, ETV3, NCKAP1L, B3GNT5, STK3, SCN1B, ZNF577, CEMIP2, CDCP1, IL36RN, TMCC2, TLR5, CCL22, TDRD6, SLC30A4, SLC37A2, ISG15, MX1, SOCS3, MKNK1, PTPN1, SLC38A5, KIAA0930, CD180, FNIP2, SAMD9L, IL27RA, QTMAN, CCR7, CAPN7, YBX3, RAB33A, TBXAS1, RYBP, ADARB1, TEAD1, DYNLT1, PI3, TMEM170B, SMIM3, LILRA5, GIMAP8, NIPAL4, IFIT5, DCLRE1C, HEG1, ACP3, NLN, FGL2, NEK6, DYRK3, DDX60, FAS, TNFRSF8, LIMK1, LRRK2, PTGER2, STEAP4, FOSL2, ERGIC1, HLA-DRB5, LPAR6, ST3GAL2, PPM1M, CYB5R2, TRAF3IP2, JAK3, CCL3, CLCN7, CSRNP2, LTA4H, HSD3B7, RCBTB2, PRCP, WSB1, AQP9, HEBP1, TCL1A, DENND5A, SGK1, SAMD9, PPP3CC, SLC16A6, IFIT3, ZBTB38, DHX58, HDAC7, PLCB2, PPP3CA, SLC23A2, SCRN3, SPTLC2, ITGAM, OAS2, SCLT1, BAZ1A, ADAM19, RASSF4, IL6, CD36, LDLRAD3, APOL4, MNDA, PLEKHA2, PLCD1, CYP27B1, VNN2, TNFRSF1B, ZNF568, NCF1, TGFBI, TMEM54, CD84, SERPINB1, YEATS2, RAB8B, SRGAP2, ASAH1, PTAFR, RNF213, ZNFX1, BCL2L14, ENG, ZC3H12A, HEXB, NCF2, HLA-DPB1, TUBB2A, DUSP2, TBC1D22B, CXCR4, RASSF3, ARL11, HES6, ELL, HLA-DRB1, CFB, CCR2, TFRC, CMTR1, FPR3, HEY1, CD59, KCNJ2, MPEG1, IL36G, ARHGAP9, DLL1, NHLRC2, RAPGEF2, SLAMF7, IFI27, CFLAR, IGFLR1, BLVRA, GPAT3, CIITA, S100A4, CLEC7A, GLIPR1, AZIN1, GPR132, RBM43, MYO1G, GLCE, TNIP3, LPXN, GAS7, MMP9, IFITM1, NFIL3, NMI, PFKFB3, MICALL1, RASAL1, PYCARD, GPNMB, TNIP1, ZBTB43, IFITM2, MT2A, STRIP2, SMS, SMPDL3A, GRAMD1A, FCRL6, OASL, IFI35, LRRC8C, SLCO4A1, ABI1, HERC6, RRAGC, PDSS1, C1orf54, CREBL2, USP18, NFAM1, FOS, DDX60L, GNB4, IL1RN, PIR, CLIC4, NRROS, SOS1, NR4A3, ANXA1, AMMECR1L, CCL4L2, QPCT, TMEM79, HLA-DQA1, THBS1, PLXDC2, AAAS, SIRPB1, CXCL16, RIGI, ATP6V0A1, ACSL4, KLF6, SLC22A1, EXT1, INSIG1, LSP1, FCGR3A, SHFL, APOBEC3G, ABHD17C, LACC1, IL15RA, EBI3, ARL5B, ACER3, CSF1R, NPTN, SLC66A3, TNK2, PARP14, RGS1, ACP5, PLGRKT, MAP3K5, ZFP36L2, CEMIP, HAPLN3, TRIP10, ITGB2, TNF, LPAR1, NCOA7, CNP, FCAR, IFI44, CD93, UBA7, SIDT1, CPD, TNFRSF21, ANO10, SERPINB9, HIVEP2, ABTB2, HIF1A, RGS16, PTPN2, MAN2B1, IGSF6, CHSY1, TRIM22, GLB1L, SELPLG, DOCK2, KCNJ15, IL12RB2, BMPR2, ADGRE1, TICAM1, EGR2, TOR1B, GPR68, TRIM25, PTGS2, PNPT1, DAGLA, GPR35, OAS3, UGCG, IL4R

Column: pnas.2116853118.sd01.xlsx-CoV2_signature-Dataset_S1_Cov2_signature
Genes (394): SLC25A37, FFAR2, CD8A, SMPDL3A, GNB4, ADGRE2, MASTL, FAM20A, CCL4L2, SLFN5, UGCG, MICALL1, RBM43, CCL19, MYO1G, DYRK3, EHD1, IL10, TFRC, CYP27B1, SOD2, PPP1R15B, ELMO2, C1orf21, SAMD9, GPR132, PI3, ACOT4, YEATS2, ZBTB38, PPP3CC, TRIM5, SH3PXD2B, FERMT2, VAC14, PLEKHA2, PGS1, CREG1, CMTR1, ELL2, SLC22A1, LSS, AK2, BATF, GZMB, SEMA4B, TNK2, ABHD17C, ITGB8, RIGI, PTX3, BAZ1A, DHX58, NMI, NKX3-1, SHFL, MT2A, DUSP2, DYNLT1, STK3, SLC30A4, MFHAS1, SPSB1, OAS1, TRIP10, TNFAIP6, CD300E, C1QTNF1, CCL20, CCL5, TMCC2, CFLAR, ADAR, IRF7, IFITM2, KLF6, ID2, RNF144B, PIK3AP1, IL15RA, SERPINB1, CD93, RASSF3, SLAMF1, IFITM1, STRIP2, TMEM44, ANXA6, NIPA1, ERO1B, RGS16, NABP1, DDX60, TBC1D22B, SLC16A10, MCOLN2, PNRC1, STAT3, DCP1A, IL12RB2, NT5C3A, CHI3L2, ERO1A, RAPGEF2, IL2RA, FIGNL1, SOS1, FAS, KCNJ2, ST3GAL2, CPM, ERGIC1, EBI3, PTGS2, OASL, BAALC, OGFRL1, NR4A3, CD59, ZNFX1, SLC38A5, NMRK1, HERC5, ZHX2, TXN, EBF4, HSPA1A, MAPKAPK2, MOV10, TRAF3IP2, SLC7A5, RASSF4, TMEM50A, MEFV, TNIP3, PML, GJB2, LY75, RSAD2, ZBTB32, ZFP36, BCAT1, OAS3, IL1RN, GRAMD1A, ANO6, FXYD6, PAPSS2, AZIN1, EXT1, KCTD12, BLVRA, METRNL, SCN1B, ANKRD22, IL7R, NFIL3, RAB8B, USP18, SCLT1, SERPINB9, BATF2, RRAGC, JAK3, IFI35, ATL3, HIVEP2, ADARB1, ARNT2, DENND5A, ATP13A3, PIM3, NAV1, GPR137B, CHSY1, MX1, PTPN1, SVIL, AMMECR1L, ACOD1, CHST2, ELL, ZNF654, HRH2, HELZ2, PLSCR1, HUWE1, TCF7L2, NPTN, RTP4, TNFRSF21, BCL2L14, USP12, PDSS1, CASP5, HLX, INSIG1, HDAC7, TICAM1, PARP14, MVB12B, BCL2A1, SP100, IFIT1, SIDT1, PARP9, CCL22, SP110, GAB2, CD48, BHLHE40, FCAMR, DUSP4, NOCT, SMIM3, AQP9, TDRD7, TSPAN33, UBA7, CNP, MAOA, ADAM19, ZBTB43, OPTN, ELK1, RIPK1, CPD, GCH1, MNDA, TRIM22, DLL1, CD200, CREM, IL1R1, PTPN2, TMEM54, LGALS3BP, FPR2, ENPP4, VNN2, SPTLC2, CEMIP2, CD300H, FSD1L, SLCO4A1, FMNL2, OAS2, IL27, ACP3, DNAAF1, RNF19B, HILPDA, PPA1, CD274, CCL3, IFITM3, TNFRSF8, CYRIA, MAP3K5, TRIM14, PLD1, PRF1, RAB33A, APOBEC3G, PAG1, DDX60L, YBX3, TOR1B, WDFY1, MX2, LDLRAD3, SLC39A11, ITPKB, LAMP3, IFI44L, CEMIP, IFI44, RIN2, NCOA7, IFIT2, DTX3L, RYBP, STEAP3, SIGLEC1, PNPT1, SPATA13, STEAP1B, ISG20, SOCS1, SSTR2, EOGT, ADRB2, PI4K2B, ETV3, IFIH1, ACSL4, NOD1, CD163, RAB29, APCDD1, PNPLA8, ABTB2, SLAMF7, B4GALT5, MAP3K8, PGAP1, ISG15, ARL5B, RNF213, STAT4, PPM1K, SRGAP2, DUSP5, TIMP1, HES6, IL1B, SLC11A2, IFI27, BCL6, CCL4, ANXA1, PTGIR, RGS1, TRIM25, SERPINB7, ADGRE1, HERC6, CCND2, CLIC4, TGFA, CYB5R2, STAT2, PHF11, TP53BP2, BIRC3, IL6, CCR7, TRAF1, HSH2D, FNIP2, DRAP1, LY6E, SPATS2L, ATP10A, LIMK2, IFIT5, HEY1, HAPLN3, LILRA5, TNIP1, QTMAN, FOSL2, EIF2AK2, HIF1A, SAMD9L, ADA, ADM, SYTL3, XRN1, EPSTI1, SMS, TNFRSF1B, ANKLE2, NIPAL4, WSB1, IL36G, ZC3H12A, ELOVL7, NAMPT, PANX1, IFIT3, SOCS3, HAS1, BASP1, CD38, CMPK2, TNF, IL36RN, PLAC8, CSRNP2, IL4R, PARP12, CSTA, STOM, PLGRKT, IFI6, CFB, ABI1, TUBB2A, HEG1, CSRNP1, PFKFB3, BMPR2, SNX9

Column: pnas.2116853118.sd01.xlsx-CoV2_signature-Unnamed_1
Genes (234): TLR5, HPCAL1, SPG21, AKR1E2, TDRD6, NLN, CNPY3, FPR3, SCRN3, SLAMF8, SEMA6B, ARHGAP18, HLA-DQA1, ARHGDIB, SH3TC1, PAPSS1, KCNAB2, MPEG1, AHRR, PID1, SLC38A6, ZNF568, LSP1, SNX29, CXCR4, NAGA, EVI2A, CLCN7, FCER2, EVI2B, LPAR6, PIR, IL27RA, AAAS, FAM20C, TMEM170B, HLA-DOA, FCAR, RTN1, DAP, TGFBI, MAN2B1, ABI3, PLCB2, TM6SF1, VAV3, IL13RA1, GLIPR1, CYB561A3, IL16, JAML, HLA-DRB5, OLR1, TMEM176B, CAPN7, ADAM28, TEAD1, B3GNT5, P3H2, PLCD1, CSF1R, CD79B, CYBB, CD300LF, CREBL2, ITGAX, MPP1, LIMK1, EGR2, G6PD, CALHM2, TMEM176A, BLVRB, ACER3, GIMAP8, ANO10, APOL4, CLEC5A, DOCK2, PAK1, SIRPB1, IGSF6, CD14, CYP27A1, MKNK1, TTYH3, QPCT, MILR1, PTGER2, FGL2, SLC37A2, SLC66A3, HBEGF, ZNF385A, HEXB, HEBP1, CMIP, KCNJ15, CDCP1, PTAFR, RCBTB2, PPT1, CD36, GAS7, CTSD, FCGR3A, TCL1A, KCNE3, NFAM1, GPNMB, DOK2, NEK6, DPYD, NRROS, SCPEP1, SLC25A16, AIF1, GSN, HSD3B7, PRCP, MMP9, ARRDC2, C5AR1, ENG, FOS, ZFP36L2, GAPT, MITF, CLEC4D, GLCE, LRRC8C, CCL24, PPM1M, EHD3, RASAL1, GSAP, GAS2L3, NPL, IFFO1, FCRL6, GPAT3, S100A4, CMKLR1, ARHGAP26, GPR68, HVCN1, FBP1, PLAU, PLD3, PARVG, CCR2, ACP5, HLA-DRA, DAGLA, HLA-DRB1, NCKAP1L, ASAH1, NHLRC2, GPR35, DCLRE1C, SELPLG, PLBD1, KIAA0930, LACC1, GSK3A, ARHGAP22, SRRD, ARL11, MBNL2, HLA-DQB1, SLC23A2, EEPD1, LTA4H, ALOX5, PXK, TMEM138, HLA-DMA, NCF2, HLA-DPB1, LPAR1, ARHGAP9, C1orf54, MCOLN1, HLA-DPA1, RGS14, MCEMP1, PLA2G7, PSTPIP2, RNASE6, CLEC4E, ZNF577, PLXDC2, GLB1L, ALDH1A1, IGFLR1, LST1, RAB7B, CLEC7A, LRP1, CLEC10A, LYZ, CD180, SLC16A6, ATP6V0A1, TMEM79, STAB1, PPP3CA, SEMA4A, SGK1, CXCL16, CIITA, PYCARD, PDLIM7, ITGB2, CD84, C3AR1, HLA-DMB, INPP4A, P2RY6, ST3GAL6, LMNA, STEAP4, LPXN, NCF1, THBS1, FCGRT, TBXAS1, LRRK2, MRC1, FUCA1, ANKRD44, CD52, RBL2, ITGAM
